Gene lists read by software from the paper's tables and supplementary files (Rummagene). Names were converted to human gene symbols, whatever the organism studied; row order is not kept.

Genes (11): CCNA1, CCNA2, CCNB1, CCNB2, CCND1, CCND2, CCNE1, CCNE2, GAPDH, IFI27, TNF
Column: medi-100-e25835.nxml--Gene
Caption: (PCR) was performed using a QuantiTect SYBR Green PCR Kit (Qiagen, Valencia, CA). Table **2**  Primer sequences for qRT-PCR analysis of gene expressionCCND1CCND2CCNE1CCNE2CCNA1CCNA2CCNB1CCNB2P21P27TNFGAPDH

Paper: PMC8104188
